Paper: PMC3309519
Gene lists read by software from the paper's tables and supplementary files (Rummagene). Names were converted to human gene symbols, whatever the organism studied; row order is not kept.

Column: tp201114a.nxml--Gene
Caption: **Table 2**  Raw and permuted P-values from family-based association tests using the VAS-P score and the severity of symptoms derived using latent class analyses, as qualitative and quantitative traits, respectivelyLPHN3NDFIP1SLC6A3SLC25A48GNPDA1DRD2TTC12NCAM1/TTC12NCAM1BSXPHRF1TPH2ARRB2
Genes (12): DRD2 ADGRL3 TTC12 NCAM1 BSX ARRB2 SLC25A48 PHRF1 NDFIP1 SLC6A3 GNPDA1 TPH2
